Paper: PMC10858498
Source: Rummagene, which extracts columns of genes from supplementary tables. Genes are given as human symbols even where the study used another organism, and not in the table's order.

Column: 13075_2024_3280_MOESM2_ESM.xlsx-Table_S3-Table_S3_The_list_of_35_significant_TWAS_associations_for_JIA_PTWAS_7_55_10_07
Genes (16): SGF29 ATP2A1 SH2B1 NPIPB9 NUPR1 NFATC2IP MAGI3 EIF3CL EIF3C IL6R SULT1A2 SULT1A1 NPIPB7 ANKRD55 PHTF1 DCLRE1B

Column: 13075_2024_3280_MOESM2_ESM.xlsx-Table_S4-Unnamed_1
Genes (1260): YWHAB MET TAGLN2 THBS2 ENTPD5 REG1A NPNT SLAMF6 SIRPB1 COLEC12 KPNA6 AKR1A1 GLCE ERLEC1 PRDX6 SCARF2 POFUT3 CCL25 ACYP2 VEGFA CCL15 AFM CASP3 VWC2 PPID POR A1BG AKT1 NLGN1 TNFSF15 C9 DLL1 TGFBR3 UROD EPHB6 PF4V1 NSFL1C DKK1 PIGR CST7 CD209 CCDC126 BOLA1 REN SEMA7A JAM3 DAPP1 PREP HS6ST3 PRSS8 NAXE DSC2 LCT C1QTNF5 AGO3 PCSK7 SERPINE2 LYPD3 C11orf68 ECI1 SERPINB13 ENPEP IL15RA TALDO1 CACNA2D3 LILRB3 TAX1BP3 DUT KLK11 SLITRK3 CLSTN2 GP6 DLK1 IGF2R SLPI FCGR2A MTIF3 MANEA STARD5 NQO1 ST6GALNAC6 LRRC4C ZFAND1 MST1 DLL4 APOC3 PLCB1 APLP2 HBZ EPHB2 HEBP1 NOTCH1 PCOLCE2 CRIPTO UNC5B THSD1 GLTPD2 HAGH APOH GSN PAPPA ANGPT2 SNUPN AGT SVEP1 TIMP3 FCMR ESAM FUT5 MPO DSCAM SHANK3 IDUA CAPN2 PGLYRP3 GCA TFF1 TLR3 FAM171B TMEM132B PGP CR2 DARS2 ANXA5 COMP PAM OAF RETN CA13 SAT2 DOK2 COL6A1 MFGE8 CHST12 CD59 RAB2A HEXB FUT3 PRCP ERO1A SPINT2 PILRA PIANP PTPRJ FAM20B COCH ISLR2 SH3GLB2 TNR FKBP4 NUDT9 IRAG1 LGMN GREM2 CA6 FGL1 MAP3K3 PDE5A PLTP PLXNA1 ADAMTSL2 CAT PLG SPINT3 SELL CLEC12A BMPER TEK TYMP JAG1 PXDN MMP10 MMP2 IGF1R EFNB2 PENK LGALS7 AKR1D1 RAB21 NFASC NAP1L4 PRDX1 NME4 ESD NRP2 CHST4 IL1R1 ANPEP TMEM132D NID1 ADGRG1 CCL5 PROC CSF2RB FOLR3 APOE RGMB PDCD5 RARRES2 HS6ST1 RGMA ACE FCGR3B CALCOCO2 ALPP ITIH1 DTD2 ANTXR2 RBP1 PHPT1 GLIPR2 TRIM3 SLAMF7 PGLS APCS KDR CHRDL2 GLRX2 PLD3 MIA NISCH HS3ST3B1 UBASH3B B4GALT2 COLEC11 TXNDC12 SERPINA1 FGG SECTM1 GKN2 LUM EVL KYNU ITLN1 CCDC134 PLAT RCN3 ASPH PLXND1 BTD ANXA11 CLEC1B TPST2 KNG1 ISG15 SERPINA9 PLA2G2A FCN3 BCAT2 NPPB GNPTG RNASET2 MCL1 ANXA2 LIFR TNFSF8 CA3 TNFRSF1B SPOCK3 HAVCR2 NAGPA IL36R VTI1B VEGFC PMM2 CD177 NPTXR PRXL2A TBCE BMP1 FCGR3A NDST1 GSTM3 PDIA5 LMAN2 CTSS ICAM5 LAG3 HHIP SH3BGRL2 SHH GNRH2 PNKP VTA1 ADH5 PDCD1LG2 CXCL6 TBC1D5 OBP2B HTATIP2 FLII LRIG1 COL9A1 VWA1 SCGB3A1 LAP3 DTD1 PF4 FCRL1 SH3BGRL3 TAFA5 C1QL1 FCRLB SIGLEC14 RHOC ARHGAP25 TFF2 MANBA C5 EFNA4 TNFRSF11B CP IL18R1 MANF CRISP2 LINGO1 PIP C6 FCGR2B ENTPD1 WFIKKN2 FN1 MAPK12 PLCG2 AKR7A3 TIMP4 ICAM1 CTSE TCL1A CES1 PSAPL1 FABP1 SIRPG MFAP4 FOLR2 SAA4 IL5RA VNN2 DPP7 CTSO MMP12 NECTIN2 DECR1 TAC1 IL12B LDLRAP1 TNFSF12 ADSS1 MMP1 SMOC2 KLK10 UCMA MMP13 GSTM1 UPP1 IFNAR1 S100A6 CD8A SFTPB CROT TREM2 LY75 FAM20A CTRB2 LANCL1 SERPINH1 RNASE1 IGLL1 TRIP10 CLSTN1 ECM1 RECQL CNTN4 CDON FCRL3 YWHAZ CD33 IL2RA ACADVL ENGASE HPGDS AIF1L SFRP1 GMPR2 IGLON5 FKBP1B SPINK6 PROK2 CFHR5 AK2 PPIE DPT SIGLEC12 FAH SARS2 LYVE1 TCN2 COL6A2 RSPO4 DCLK1 FCN1 B3GAT3 CD14 SEMA4A GDI2 MUC16 RSPO3 ITPA CNTNAP2 EPHA5 CFD BPGM SERPINA4 SMPDL3A EFNA5 CRELD1 PCSK9 SLIT2 NELL1 LILRA5 ECH1 FAM3D DKK3 CBR1 CHGA SORD HSP90B1 SPARC GSR CD48 PLXNA4 REG4 PTPRS GOLM1 NADK FAF2 FRZB AOC1 MTHFS FJX1 NAGK NPTX2 C7 B3GNT8 REG1B METTL24 ROR2 CA10 ATXN3 PLEKHA1 PGLYRP1 CNP GNPNAT1 NETO1 IL23R CD86 TNC FGFBP3 ARHGAP1 DYNLL2 PTN AZGP1 FAHD1 IRF3 GMFG TIE1 CACYBP SIGLEC15 CCN4 HDGF TNFSF13B FBLN1 TSTD1 EPHA10 CPM KLK13 MMP19 ANGPTL4 CXCL16 CST4 SERPIND1 EIF4B FHIT FGFR1 PNLIPRP2 KLK8 EPHA4 NPTX1 CLPS APOL3 CXCL11 TIRAP SNX8 SAA1 DPEP2 ALDH3A1 SERPINA12 PLA2R1 APOBEC3G CDNF F5 QSOX2 MDGA2 CPQ LRP4 TNFRSF1A CCL22 STX7 TMEM132A ENPP7 PDGFRB ESM1 HNRNPAB OLFM2 OXT EPHB1 CSF1R OLFM1 PTGR1 CRISPLD2 NOG PPM1A RTN4R PPIH C1orf56 PSAT1 IL1R2 H6PD TREML2 SIGLEC9 LILRB2 TNFRSF21 HSPB1 CD248 ANXA1 CST1 REG3A ICOSLG STAMBP LY9 REG3G ANXA7 SLITRK5 IL6R CLINT1 RARRES1 SCARF1 FGF2 SEMA3C CD68 SRA1 NAPA RIDA TXNDC5 CD5L CMPK1 LSAMP CRTAM SAR1A RNASE6 WFDC2 SRL CYB5R2 MFAP2 TGFBI APEX1 HDHD2 IBSP LILRA4 CRABP2 PYY GPC1 TPSB2 ROR1 PROS1 KREMEN1 SCG3 TMEM190 CPB2 CAPG EGFR PKM TPT1 IGFBP2 CHST9 AKR1C3 ITIH3 MFNG DNAJB11 XCL2 LILRA6 POSTN PPT1 SIRPA ABO BCAN CRK UST PCOLCE MYOC THBS4 DUSP28 VSIR BCAM NEGR1 ANXA4 CNTN5 FLRT3 HSPA13 ENO2 SPOCK2 NCAM1 PLAU NT5E PCYOX1 POMGNT2 TLL1 ARSK KLK14 ACP6 PIN1 ROBO1 CTSB AK1 RSPO2 LGALSL ALAD INHBA NT5C CD36 AKR1B1 GCLM HYAL1 FMOD KIAA1549L QDPR C1R SPINK7 NCR1 PFKM HIBCH TP53I3 NT5C3A KIFBP CFHR1 SPINK1 SLITRK6 MATN2 C1QC COL6A3 LGALS4 CADM1 RELT NUDT2 MATN3 KIR2DL3 FLRT2 HEXIM1 LGR5 EPHA2 SELENOM MRC1 POGLUT1 PDCD6IP ANGPTL3 SERPINF2 CPB1 AMY2B ATP1B2 UGT1A1 ACP1 CCL23 UGT1A6 TBL2 ENO3 CD300A TXNDC15 IL6ST PRSS1 CTSV SFTPD CTRB1 ENG COQ8B CEL IGFBP6 CNRIP1 SCO2 GHR MXRA7 MINPP1 NEK7 SERPINB1 LTBP4 KLK7 PDLIM1 ERAP2 CXCL10 LGALS3BP BPNT2 PLEK LGALS3 SPINT1 SPINK2 LAMC2 HMBS NTN1 BCHE DNAJA4 SFRP4 C1QTNF9 CXCL2 ARL3 ADK NCAM2 PLXNB2 SPON2 VASN NCK2 NQO2 FSTL1 CCL8 DCTD F13B HP EPHB4 GP1BA IL11RA CRP KLK15 LARGE1 PRKCSH C1RL STX8 EPHA1 TNFAIP8 IL27RA AKR7A2 MTHFD1 RMDN1 S100A4 GLRX DDX19A GXYLT1 CHST11 CST2 TMEFF1 SEMA5A ASF1A GPT TINAGL1 WARS1 ST6GALNAC2 DMKN APOA4 GSS CBR3 ERAP1 ANGPTL1 NTF3 DDAH1 C8G HARS1 GNLY LGALS9 POFUT1 PNLIPRP1 F7 ASL ARRB1 BPNT1 FCER2 SAA2 TNFAIP6 NAPG EDIL3 XXYLT1 CD109 COL2A1 HK3 SMPD1 AGRN CHL1 GALNT16 RBP7 A4GALT TARS1 AHSG LEPR GRHPR PLCG1 NUCB1 CHKB SERPINA5 SPINK4 IL1RN NTN4 LIPN GUK1 SCUBE1 ENPP6 PSMB1 DBI SHBG KIRREL2 S100A2 ADAMTSL1 CA1 CLEC3B ENPP5 ATRN FH CHAD CREB3L4 SERPING1 B4GALT1 MMP8 SEMA3G IDH1 FREM2 LRRC15 GAA CLMP MESD IHH RAB6B PDHX ACOT13 DLK2 APOC1 ARHGEF25 EDDM3A ADPRS PGD ST13 IL17RD PGLYRP2 PSMD9 QPCTL IL10RB PPIL1 INHBC GLUL UBLCP1 NID2 NMT2 GSTZ1 CADM2 CCL17 NUDT5 GREM1 GFRAL BPI APOA5 SMOC1 PCSK1 MAN2B2 S100A16 SEZ6L WFDC1 ECI2 AMIGO2 PCDH10 IL7R C3 PRSS22 SERPINA11 FAM151A SPARCL1 LILRB1 ADAMTS13 CD55 CPN2 UNC5C EFEMP1 NTRK2 PSME2 DNAJC10 GSTP1 ACVRL1 ENTPD6 IGFBP3 CBL IMPA1 FCRL4 TCN1 STX18 CX3CL1 PLXNC1 DNER IGSF3 CCL3 ITIH5 MMP7 CTSZ MDGA1 NOTUM GUCA2B C1QTNF3 LAYN SPON1 PNP GABARAPL2 APP PARK7 RBM17 PSMB4 AKR1C4 CHMP2B SHC1 HAVCR1 PEBP1 MTHFSD SEMA6B LRP8 NAGLU PRSS27 PEAR1 MAPK9 PCDH9 SELENOW ACP5 LECT2 ADM BLVRB NMRAL1 ALPG PTGR3 EGF ADAM23 RTP4 SERPINF1 CST3 CXCL1 TPP1 DTYMK PRKCA NEO1 FCRL6 MATN4 FCN2 APRT CHIT1 MANSC1 TMEM132C CCL14 COL18A1 FASN GPD1 GMPR SWAP70 CFHR4 HADH NTRK3 F11 ADAM22 CALCB CREG1 ADIPOQ CCDC50 IL2RB LONP1 PAK4 ADH7 FGF7 MAPRE1 MXRA8 DEFB1 CCT5 FAIM RNASE3 GZMK ACAP2 SCARA5 UBE2K ASPN PTGDS VOPP1 MRC2 ID1 CSK CLIC5 ASAH2 GFRA2 HTN3 CDCP1 TPI1 TNFSF14 CBLN4 GUSB ASGR1 PCK1 AP1G2 CLEC4G RNASE2 GPC5 SPSB1 NME2 AP2A2 CFH GAS1 C1S MAPKAPK2 IGFBP7 HRG B4GALT7 GGH CNTN1 CNDP1 TPSAB1 DDX19B GAS6 PPIC PRSS57 HSPG2 PKDCC RSPO1 MAN1A2 MMP9 MAX CTSF CST5 NCF1 SELPLG APOL1 PPIF CRYZ AMY1A IL1RAP C4BPA DARS1 STAT3 ST3GAL6 COL15A1 ADAMTS5 XPNPEP1 CRHBP GALNT13 ADH1A DDOST APMAP FST MYO6 NAAA RNASE4 ADGRE2 IL17B CD46 CLIC4 BLVRA CCL16 DPEP1 MTAP TESC TBCB B3GNT2 ARFIP1 CBLN1 POGLUT3 QPCT TLR1 SPATA20 CYB5D2 SELP ELANE SIGLEC7 PDGFRL CCL18 RDX ACAN IL20RA CNTN2 LEFTY2 AMPD2 EMILIN3 AGFG1 EBI3 CDHR5 MANSC4 PTK7 S100A7 NRP1 FBLN5 FETUB LRPAP1 SRGN KRT1 ART4 TNFRSF17 CAMP CFHR2 USP15 PPCS CFI SERPINA3 CCL7 IFNLR1 THG1L KLB AHCYL1 AMY2A VPS4A NTM IL33R ASIP LMAN2L MSR1 SERPINE1 EDAR TEPSIN IGDCC4 OGN LDHA CRLF1 ART3 FGFR3 GBP1 CPOX AMBP IDI2 PTGFRN TRIL HAPLN1 MAPK3 GFRA1 INHBB HTRA1 NTNG1 CPXM1 ANG DNAJB4 GBP2 FAS TREM1 KLKB1 ADH1C ALCAM KL SEMA4D CTSH CEMIP2 GSTA1 LRP11 SOD3 NUDT12 PEX14 PDXK DSG2 VIT HS3ST3A1 PRTN3 SIGLEC6 TXNL4B ITIH2 PRKCB GSTO1 IGFLR1 SPHK1 PDGFD PTPRU GM2A MGP FAM3B RIPK2 CPA4 TYRO3 NLGN2 TRABD2A NPW TPST1 SIGLEC5 FUT8 IL17RA GDF15 HGFAC PDCD6 ACAA1 SERPINA10 GRN ITIH4 CPNE1 SEMA6A UXS1 P4HB ADGRF5 F10 PMEL BST1 VWA2 LBP CD58 BOC MGAT4B CR1 CD200 PRDX3 CNTFR GPNMB FAM177A1 ST3GAL1 NANS B4GALT6 PRSS2 IL16 SMAP1 LTA4H BDH2 OVCA2 S100A12 LRRC32 CHI3L1 PLAUR GSTM4 IGSF8 TAPBPL CD300C MBL2 CD200R1 RNPEP MX1 CDH17 HINT1 ERBB3 TMED2 LYN BPIFB1 IL18BP MIF UNC5D SBDS FER CD274 F2 NOTCH3 CLEC11A NCAN ADH6 RET IL22RA2 GC ARHGAP45 UGDH LRIG3 INPP5B ACTN1 FKBP7 GPX7 ST8SIA6 RGS10 TNFRSF10D SERPINB8 SEMA3E PGAM2 CXCL12 GRAMD1C CCN5 FABP2 MAN1C1 CRTAC1 PYGL

Column: 13075_2024_3280_MOESM2_ESM.xlsx-Table_S5-Table_S5_The_result_of_fine-mapping_of_TWAS_PWAS_signals_by_using_the_FOCUS
Genes (9): MAGI3 NUPR1 DCLRE1B ERAP2 PHTF1 SGF29 EIF3C NFATC2IP SH2B1

Column: 13075_2024_3280_MOESM2_ESM.xlsx-Table_S14-Table_S14_Expression_profiles_of_gene_markers_in_each_T_cell_cluster
Genes (274): GRN DEK MX2 XCL1 CD74 FGL2 KLRC4 S1PR5 IRF7 RPS3A PTGER2 GZMH RPL37 IL32 MGAT4A PLAC8 IFITM2 RPLP0 CD8A NUCB2 ACTG1 ITGA4 XBP1 EEF1A1 RBPJ MCM3 FUT7 CTLA4 CD27 CST7 CFL1 RPL4 CNN2 DUSP1 AOAH ACTB MAL OAS1 RESF1 OGT RPL22 MBNL1 HMGB1 HMGN2 IKZF2 SYTL2 PLEK HLA-DQB1 TESPA1 TUBA1B AHNAK MYC C12orf75 CMTM6 DDX17 CD7 MACF1 XCL2 RNF213 CCR7 MATK TIMP1 GAPDH TNFRSF18 PCNA NCF1 ID3 RPS26 RPS29 RPL3 F5 NR3C1 TRADD ITK TPST2 PASK NCF4 LGALS3 RPS13 KLF6 RPL11 CX3CR1 XAF1 IFITM3 S100A10 HLA-DRA ISG20 DUT MX1 TPT1 CD40LG HLA-DRB1 RPL32 EEF1G CCL4 RORC SATB1 CD8B SLC25A5 FCMR AQP3 FKBP11 STMN1 ARHGAP15 PSAP FABP5 TIGIT NOSIP CD5 IL7R BHLHE40 CKLF ATM CTSB BIRC3 RPS12 DDIT4 FLT3LG ALOX5AP TSHZ2 RNASET2 LDLRAP1 LIMS1 ISG15 STING1 SELL HSPA1A FTL LGALS1 CCL5 CRIP1 HLA-DMB TNFAIP3 KLRG1 RPS6 GZMA DPP4 JAML LDHB LGALS9 MAGEH1 RPL13 HLA-DPB1 LYST CORO1B FYN LTB CDCA7 PFN1 LYAR TMEM123 GPR65 ARMH1 FYB1 NCR3 KLRD1 ASH1L ERN1 LST1 MYBL1 RPS18 RPLP1 MCM5 STAT1 CD4 CD69 KLRB1 ZNF683 PIM2 SHMT2 FGFBP2 EPSTI1 IL2RB MCM7 S100A11 CD59 LITAF CXCL13 HLA-DMA CD55 RPS8 IL6R USP15 H2AZ1 PTGDR FCRL6 CMC1 GPRIN3 CD82 ARID5B APOBEC3C RPS5 IFI6 CISH APOBEC3G RPLP2 SEPTIN11 LY6E PTTG1 EML4 C1orf162 IFI44L SMG1 TCF7 RNF19A HLA-DPA1 ANK3 SMCHD1 GLUL CAPG TYMP PABPC1 AIF1 CTSW LMNA GZMK NSG1 RORA H4C3 NKG7 HLA-DRB5 RPL5 SAT1 DUSP2 LEF1 VPS13C IFNGR1 NELL2 S100A6 TXN EEF1B2 SYNE2 CXCR6 UCP2 RPL39 PTPRC FXYD5 TBC1D4 HMGB2 FTH1 GNLY RSRP1 FOS IDH2 PRF1 ADGRG1 HPGD TUBB HLA-DQA1 CTSH IFI30 MT2A FKBP5 NPC2 FXYD2 BATF RPL9 TMIGD2 SRGN CD28 CCR6 GZMB EOMES TNFRSF4 CARD16 CCL4L2 GZMM RPL38 S100A4 THEM4 PIK3IP1 HOPX KLRK1 NKTR
